Paper: PMC5796982
Source: Rummagene, which extracts columns of genes from supplementary tables. Genes are given as human symbols even where the study used another organism, and not in the table's order.

Column: oncotarget-09-4395-s003.docx-0-Tumor_Suppressor_Gene
Genes (26): AXIN2, BRCA1, CCNB1, CCND2, CDKN1A, CDKN2A, CSNK2A1, FOXO1, GRB2, HDAC6, NFKB1, NTRK3, PPP2R1B, PPP2R2A, PTEN, PTPA, RARA, RASA1, RB1, SOCS3, TGFB1, TGFB2, TGFBR2, TNF, TP53, TP73
